Paper: PMC8363445
Source: Rummagene, which extracts columns of genes from supplementary tables. Genes are given as human symbols even where the study used another organism, and not in the table's order.

Column: ECAM2021-5591844.nxml--Protein; ECAM2021-5591844.nxml--Protein_1
Caption: the core targets of WZESD for oligoasthenozoospermia therapy through network analysis (Tables 4 and **5**)  Top 10 potential targets of WZESD for oligoasthenozoospermia therapy according to 2 centrality indicatorsPTGS2PGRNCOA2PTGS1ESR1F2ARCATPDE3APIK3CG
Genes (10): PIK3CG PGR PTGS1 PDE3A AR F2 ESR1 PTGS2 NCOA2 CAT

Column: ECAM2021-5591844.nxml--Proteins
Genes (10): AKT1 EGFR INS ALB IL6 IGF1 MAPK1 ESR1 TP53 TNF

Column: ECAM2021-5591844.nxml--Proteins_1
Genes (10): DDX4 HSP90AA1 ALB CAT INS AR TP53 MAPK1 AKT1 H2AX
